Source: Rummagene, which extracts columns of genes from supplementary tables. Genes are given as human symbols even where the study used another organism, and not in the table's order.

Genes (5): C4A, C6, C3, C5, C2
Column: entropy-27-00404.nxml-Table_3-Symbol

Paper: PMC12025384
